Paper: PMC5198498
Source: Rummagene, which extracts columns of genes from supplementary tables. Genes are given as human symbols even where the study used another organism, and not in the table's order.

Column: 12906_2016_1513_MOESM4_ESM.xls-Sheet1-Target_A
Genes (153): BAD, NOX1, IL6, ATP2C1, RETN, CCR5, TH, IL5, PSMD3, DECR1, VCAM1, CYBRD1, CASP3, CYP1A2, IL1B, ACADM, MT3, GGT5, TBXAS1, SOD2, IL1A, PLB1, MT2A, NR1I2, ESR1, NOS2, NFKBIA, MME, CD40, ESR2, FOS, KAT5, ACHE, UGT1A1, PRKCG, APOB, AHSA1, ICAM1, CSF2, G6PD, HIF1A, NOX3, PLA2G2A, C5AR1, FASN, APP, AKR1C1, CRH, IGF1R, MTTP, HMGCR, DUOX2, ATM, CCL2, TIAM2, ACACA, MAOB, PTGER3, ECI1, PRL, NOS3, TRPC3, IL10, PPARA, TP53, TNC, CD86, TGFB1, PON1, SOAT2, ELANE, PPARG, BCL2L1, SREBF1, DDIT3, AHR, DIO1, VEGFA, IL4, GOT1, CCL20, CAPN1, SOD1, CYP1A1, CYP1B1, CUTA, GPT, TGFA, IKBKB, JUN, CES1, ALOX5, PRKCZ, PTGS2, MAPK8, INSR, GSK3B, SOD3, SLC11A2, HADHB, TLR4, CYP2E1, BCL2, TRPV1, SLC37A4, CYP3A4, MAPK1, CD40LG, PPARGC1B, OLR1, PRKCB, ADIPOQ, STAT1, IFNB1, ODC1, ENOX2, PRKCA, PPP3CA, FCER2, AKT1, NRF1, TNF, GSR, GUCY2F, AUH, TGFB2, ACOX1, TGFB3, MAOA, CYP2B6, CASP9, RELA, ABAT, IL13, CRYZ, SLC2A4, HMOX1, EHHADH, TXNRD1, BAX, MYC, SLC23A2, CAT, MS4A1, ACLY, MMP1, OGG1, IRF3, ABCB1, NFE2L2, FTMT, MAPK3, TRPV4

Column: 12906_2016_1513_MOESM4_ESM.xls-Sheet1-Target_B
Genes (152): IL4, ELANE, PLA2G2A, INSR, CCL2, ESR1, DIO1, GSR, PTGS2, GSK3B, CYP19A1, PRKCZ, NFE2L2, CYBRD1, ODC1, IL1A, BCL2, PPP3CA, MS4A1, G6PD, NOX3, MT2A, CAPN1, ENOX2, CYP2E1, CAT, CCL20, EHHADH, TNC, MMP1, ADIPOQ, PSMD3, MAPK3, SLC2A4, OGG1, C5AR1, ATM, GPT2, ATP2C1, TGFB3, TRPV1, TNF, DECR1, TXNRD1, SOAT2, ABAT, TGFB2, PRKCG, NOX1, SOD3, HADHB, VCAM1, CYP1A1, CASP3, PTGER3, GOT1, DDIT3, CYP1B1, TIAM2, PRKCB, NFKBIA, IL2, UGT1A1, CYP2B6, AHSA1, CES1, TP53, ECI1, AHR, ACOX1, CRYZ, NR1I2, MAPK1, KAT5, PPARA, JUN, SLC23A2, ICAM1, MAOA, BAD, CASP9, CD40, CD40LG, ABCB1, FASN, PRKCA, PPARGC1B, RETN, RELA, TH, ACADM, NRF1, ACACA, PRL, MME, TGFA, BCL2L1, SOD2, NOS3, MAPK8, FOS, CRH, APP, IKBKB, BAX, HMGCR, CYP1A2, PLB1, AUH, ALOX5, GSTP1, SELE, SOD1, MYC, GGT5, PON1, CD86, ACLY, HMOX1, MT3, STAT1, IL6, APOB, GPT, CUTA, TLR4, VEGFA, PPARG, IL13, AKT1, AKR1C1, SLC11A2, IFNB1, IL1B, NOS2, CCR5, MAOB, OLR1, ESR2, IGF1R, IRF3, IL5, SLC37A4, IL10, DUOX2, NQO1, GUCY2F, FCER2, TGFB1, CYP3A4, MTTP, TRPV4

Column: 12906_2016_1513_MOESM5_ESM.xls-Sheet1-Targets_A
Genes (220): MMP1, MIOX, TGFB1, DNMT1, KAT5, CD36, PTGS1, SELE, SREBF1, XIAP, CREB1, PECAM1, CASP12, IKBKB, ALB, IGF1R, PTGER3, SLC6A1, MMP9, NOX1, BAX, FASN, MCL1, CAMKK2, ITGA2, DIO1, NTRK1, PRKCE, MMP2, GJA1, CCR5, IL1A, ABCB1, TIMP3, ACTA2, FLT1, TXN, TNC, CYP1A1, KDR, MAOB, GAD1, FOS, NOS3, BCL2L1, LITAF, PON1, PENK, CAT, ITGAL, RETN, TIMP4, SULT1E1, DDC, NGF, NR4A1, MME, SLC2A4, ECI1, RASGRF2, F3, CUTA, EGF, MAPK1, CCL2, AKT1, CDK6, TYR, CAPN1, CCL20, ARC, CCND1, EIF6, GSK3B, CDK2, UGT1A1, BIRC5, PLAU, ICAM1, COL3A1, ADIPOQ, SRC, EGR1, NOX3, MT3, CASP9, CYP2B6, OLR1, GUCY2F, TH, G6PD, HP, ACLY, CASP3, AR, SLC23A2, PLAT, ACOX1, PPARA, SLC37A4, TRIM63, MAPK8, HMGCR, STAT3, EDN1, KCNIP2, PPARG, APOB, ACADM, DUOX2, STAR, HCRT, GPT, TP53, TNF, ATF2, CD86, AHSA1, SLC11A2, VNN1, KCNMA1, DHFR, OPCML, ITGAM, MAPK8IP1, FGF2, CCND2, NR1I2, AUH, CDK4, MMP13, CASP7, PPARGC1A, CTNNB1, EHHADH, ALOX5, PLA2G2A, P2RY12, NFKBIA, CHRNA6, IL4, NOS2, AHCYL1, NRF1, PRKCD, LEP, ATM, BATF3, CASP1, XDH, VCAM1, CTSB, ECE1, HMOX1, SOD3, LPL, RELA, PPARGC1B, FLT4, GPT2, PTGS2, MMP3, CYP1A2, CDKN1A, CAV1, CYBRD1, ADRB1, CYP11B1, ITGB1, BDNF, PRKCG, CSF2, ENPP7, NECTIN1, INPPL1, ODC1, EGFR, MAPK8IP2, GSR, CD40, TIMP1, HIF1A, FASLG, BTK, CASP8, MS4A1, GAP43, GOT1, CD40LG, GGT5, PTPN6, FOSB, MYC, VCP, PTPN1, CYP2E1, IL1B, FN1, CXCL8, CYP11A1, VEGFA, IL10, HERC5, APP, OGG1, SOD2, BCL2, DECR1, JUN, TOP1, HADHB, SOD1, IL6, PRKCB, DDIT3, CYP3A4, ACHE, CHAT, ACACA, CHRNA7

Column: 12906_2016_1513_MOESM5_ESM.xls-Sheet1-Target_B
Genes (219): PTPN6, NOS3, EDN1, TNF, F3, SLC2A4, CASP9, PTPN1, NRF1, CD86, CASP3, BTK, HIF1A, MCL1, OPRD1, ECI1, FASLG, MAPK1, EHHADH, OGG1, MAOB, RASGRF2, CAV1, JUN, CSF2, CHAT, UGT1A1, TGFB1, CYBRD1, EGF, LEP, IL1B, IL4, CASP12, ECE1, MME, PRKCE, MMP2, NR1I2, LPL, EGFR, SRC, SLC6A1, CHRNA7, CAPN1, NR4A1, MAPK8IP1, SLC11A2, MT3, ALB, ODC1, CD40, XIAP, CASP7, CDK6, ITGAL, CD36, ACLY, GSR, AHSA1, STAT3, PON1, XDH, FLT1, TH, P2RY12, CYP2B6, BATF3, PENK, GSK3B, PTGS2, CAT, ACHE, VNN1, MS4A1, AKT1, TXN, CCND2, LITAF, ITGAM, STAR, IGF1R, HP, DECR1, TYR, IL1A, IKBKB, PPARGC1A, ENPP7, AUH, TIMP3, SULT1E1, SREBF1, CCR5, CHRNA6, ACADM, TIMP4, GUCY2F, KCNMA1, CUTA, MMP9, BDNF, MYC, HADHB, SOD1, GPT, RETN, HCRT, ATM, MMP1, ABCB1, APOB, FOSB, CTSB, APP, NOX3, MAPK8IP2, DNMT1, GAP43, NOX1, CAMKK2, TOP1, SLC37A4, GGT5, CASP1, VCP, MMP13, CDK2, DIO1, ADIPOQ, VEGFA, PLAT, SOD2, NGF, IL6, ADRB1, PECAM1, ATF2, CDKN1A, PRKCD, PTGER3, CXCL8, PLA2G2A, IL10, SELE, SOD3, ACOX1, INPPL1, CCND1, CTNNB1, BAX, PLAU, CYP2E1, ACACA, MIOX, FN1, DUOX2, KAT5, CYP11B1, DHFR, HERC5, ITGA2, ICAM1, PPARGC1B, MMP3, ITGB1, DDIT3, TRIM63, COL3A1, NTRK1, PTGS1, PIP4K2A, PPARA, TIMP1, AHCYL1, GJA1, TNC, FGF2, NECTIN1, KCNIP2, ACTA2, CYP1A1, GOT1, TP53, ARC, EGR1, SLC23A2, BCL2, NFKBIA, FASN, VCAM1, AR, CCL20, BIRC5, GPT2, FOS, CASP8, MAPK8, ALOX5, BCL2L1, CREB1, FLT4, HMGCR, HMOX1, PRKCG, NOS2, PPARG, CYP11A1, KDR, CYP3A4, PRKCB, RELA, CCL2, G6PD, OLR1, CYP1A2, CD40LG, GAD1, CDK4
